Paper: PMC6973253
Source: Rummagene, which extracts columns of genes from supplementary tables. Genes are given as human symbols even where the study used another organism, and not in the table's order.

Column: EM-61-152-s001.docx-1-Gene_ID
Caption: genes have been incorporated into all aspects of clinical oncology (see Supporting Information Table **S1**)  Appendix S1: Supporting Information  Click here for additional data file
Genes (93): MYD88, ZFHX3, EZH2, AKT1, GATA3, MAP2K4, AR, SPOP, CDKN2A, NF1, RBM10, CEBPA, TP53, PIM1, KMT2A, ERBB4, TRRAP, CDH1, PRDM1, CD79B, TET2, BRAF, ARID2, ERBB3, PTPRB, BRCA2, WT1, CTNNB1, ACVR2A, STAT6, DNM2, RHOA, RB1, TGFBR2, SMAD4, DNMT3A, NPM1, GNAS, BCL2, CARD11, TNFRSF14, STK11, ZNF182, EGFR, KIT, FBXW7, NRAS, KMT2D, RUNX1, PTEN, IDH1, ATM, SOCS1, MAP2K2, FLT3, KEAP1, FAT1, EP300, GRIN2A, ESR1, RNF43, FOXA1, AXIN1, TNFAIP3, FAT4, KRAS, PREX2, ASXL1, PBRM1, ARID1A, ERBB2, RET, NCOR1, PTPRT, TSC2, PTPN11, TBX3, PIK3CA, APC, PTCH1, BTG1, TERT, KMT2C, NFE2L2, SMARCA4, SPEN, IDH2, CREBBP, TCF7L2, B2M, LRP1B, NOTCH1, SRSF2

Column: EM-61-152-s001.docx-2-Gene
Caption: genes have been incorporated into all aspects of clinical oncology (see Supporting Information Table **S1**)  Appendix S1: Supporting Information  Click here for additional data file
Genes (95): GNAS, ATM, EZH2, GATA3, TBX3, AXIN1, APC, RBM10, NOTCH1, PRDM1, TCF7L2, RNF43, KEAP1, ZFHX3, FBXW7, EGFR, ZNF182, CDH1, ERBB2, PTEN, ACVR2A, CREBBP, SPOP, ESR1, RET, CDK12, WT1, SOCS1, CTNNB1, KRAS, LRP1B, MYD88, BRAF, RHOA, ASXL1, PTPRT, BTG1, BRCA2, NCOR1, RUNX1, NFE2L2, PTPN11, TERT, TET2, NPM1, KMT2A, PIK3CA, FLT3, GRIN2A, TNFRSF14, MAP2K4, STAT6, DNMT3A, PIM1, CD79B, TRRAP, ERBB3, BCL2, SMAD4, IDH1, EP300, KIT, CARD11, KMT2C, ERBB4, FAT1, CDKN2A, AR, TSC2, NRAS, PBRM1, STK11, AKT1, CEBPA, ARID2, TGFBR2, PTCH1, FAT4, NF1, PREX2, IDH2, DNM2, SPEN, RB1, B2M, KMT2D, TNFAIP3, PTPRB, ZNF521, FOXA1, ARID1A, SMARCA4, MAP2K2, SRSF2, TP53

Column: EM-61-152-s001.docx-3-Gene_ID
Caption: genes have been incorporated into all aspects of clinical oncology (see Supporting Information Table **S1**)  Appendix S1: Supporting Information  Click here for additional data file
Genes (40): BTG1, DNM2, PIK3CA, PBRM1, FBXW7, RET, ZNF521, MAP2K2, NRAS, APC, SRSF2, IDH2, FLT3, RHOA, TP53, BCL2, MYD88, STAT6, CTNNB1, EGFR, ERBB2, SOCS1, ESR1, BRAF, KIT, DNMT3A, AR, B2M, GNAS, RBM10, SMAD4, ATM, SPOP, AKT1, CD79B, CREBBP, TGFBR2, IDH1, KRAS, EZH2
